Paper: PMC10096814
Gene lists read by software from the paper's tables and supplementary files (Rummagene). Names were converted to human gene symbols, whatever the organism studied; row order is not kept.

Column: nutrients-15-01636.nxml--Gene
Caption: were selected in MR analyses. Summary statistics of the selected SNPs are shown in **Table 1**  Characteristics of SNPs for homocysteine, folate, and vitamin B12NOX4MUTMMACHCGTPBP10CBSMTRCUBNMTHFRFOLR3TCN2TRDMT1CLYBLTCN1CD320
Genes (14): CBS, CD320, CLYBL, CUBN, FOLR3, GTPBP10, MMACHC, MMUT, MTHFR, MTR, NOX4, TCN1, TCN2, TRDMT1
